Paper: PMC6768040
Source: Rummagene, which extracts columns of genes from supplementary tables. Genes are given as human symbols even where the study used another organism, and not in the table's order.

Column: 13065_2018_485_MOESM1_ESM.docx-2-Atom_3
Caption: The structure of the compounds obtained were elucidated using the FT-IR, **1**  Additional file 1. Experimental details and NMR spectra. Tables S1–S3. X-ray data of compound 7n. Figure S1. The crystal structure of compound 7n. Figure S2. Packaging of the compound 7n over b-axis. Figure S3. The Radius of gyration (Rg) during 50 ns of MD simulation of STE/STE20/YSK protein kinase homology model. Figures S4–S63. 1H and 13C NMR spectra of all the compounds
Genes (7): C4A C2 C5 C6 C7 C3 C4B

Column: 13065_2018_485_MOESM1_ESM.docx-3-Atom_3
Genes (5): C7 C5 C4B C4A C3

Column: 13065_2018_485_MOESM1_ESM.docx-3-Atom_4
Genes (6): C5 C6 C4B C7 C3 C2

Column: 13065_2018_485_MOESM1_ESM.docx-3-Atom_5
Genes (5): C5 C2 C6 C3 PSMD1
